Paper: PMC7483815
Gene lists read by software from the paper's tables and supplementary files (Rummagene). Names were converted to human gene symbols, whatever the organism studied; row order is not kept.

Column: v1.xml-Table_1-Genes
Genes (5): ZNF804A, IL12A, NDFIP1, THEMIS, ZNF365
